Paper: PMC12385234
Source: Rummagene, which extracts columns of genes from supplementary tables. Genes are given as human symbols even where the study used another organism, and not in the table's order.

Column: foods-14-02822.nxml-Table_1-UGT_Isoform
Genes (7): UGT1A1, UGT1A3, UGT1A4, UGT1A6, UGT1A9, UGT2B15, UGT2B7

Column: foods-14-02822.nxml-Table_2-CYP450_Enzyme
Genes (7): CYP1A2, CYP2B6, CYP2C19, CYP2C8, CYP2C9, CYP2D6, CYP3A4

Column: foods-14-02822.nxml-Table_3-Enzymes
Genes (5): CYP1A2, CYP2C8, UGT1A1, UGT1A3, UGT1A4
